Source: Rummagene, which extracts columns of genes from supplementary tables. Genes are given as human symbols even where the study used another organism, and not in the table's order.

Genes (487): AADAT ABHD16B ABHD3 ABHD6 ABLIM3 ACHE ACP2 ACP5 ACTA2 ACTG2 ACY1 ADAM8 ADAMTSL4 ADCY5 ADGRG1 ADGRL3 ADRA2B AGA AIF1 AIG1 ALG10B ALG8 ALG9 ANGPT4 ANKFN1 ANO7 ARHGAP40 ARHGAP8 ARHGDIB ARHGEF17 ARHGEF2 ASB1 ASPN ATG2A ATG9B ATP1A4 ATP5F1C ATP6V1C2 ATRAID AXIN2 B3GALT6 B3GAT3 B4GAT1 BATF BHLHE41 BOLA1 C1QB C1QC C1QTNF5 C1QTNF6 C1orf162 C1orf54 C8G CAMTA2 CASQ1 CBLB CBR1 CCDC183 CCKBR CCL11 CCL14 CCL2 CCL21 CCL8 CCN1 CCNL2 CCR1 CCR7 CD14 CD276 CD52 CDC50B CDK11A CDK3 CDKN1C CDO1 CEMP1 CENATAC CENPT CGN CHKB CHTF18 CIB2 CKMT1A CLEC1A CLK2 CLK4 CNIH2 COCH COL15A1 COL26A1 COL4A2 COL5A1 COMP COPS9 COQ9 COX7B CPNE1 CPSF6 CPVL CREBZF CREG1 CST3 CST6 CTHRC1 CTSB CTSC CTSL CXCL10 CXCR6 CYB561A3 DCLRE1C DCP1B DDTL DECR2 DES DHRS12 DHX36 DMXL2 DNAJB4 DPH5 DPH7 DPM3 DPP7 DRC8 DVL1 ECHDC3 EEIG2 EFS EGFL7 ELMO1 ELOB EMB EML3 EMP3 ENO3 ENTREP1 ENTREP3 EPB41L4B EPO EPS15L1 ERVMER34-1 ESM1 ESPN FABP5 FADS3 FAM110A FAM174C FAM184A FAM47E-STBD1 FAP FAU FBXO11 FCER1G FCGR3A FHIP1B FKBP10 FKBP11 FLT1 FNDC10 FOS FOSB FREM1 FSTL1 FUT4 FYRD1 GAA GABRE GALT GASK1B GBA1 GBP1 GCA GCDH GDPD2 GGCT GHDC GJA5 GLIPR1 GLMP GMFG GPR137 GSDME GTF2H4 HAMP HCST HECTD1 HEY1 HLA-DPB1 HLA-DRB5 HOPX HPCAL1 HSD11B2 HSPA2 HSPG2 HTRA4 HVCN1 ICAM1 ID3 IFI27 IFI44 IFIT1 IFNGR1 IGFBP7 IGFL2 IGSF8 IL17D INF2 IP6K3 IRF9 ISG15 ITFG1 ITGA1 JAG2 JAK1 JMJD8 KCNK3 KIAA0040 KLHL17 KRT23 KRTCAP2 LAIR2 LAMA4 LAMA5 LAPTM4A LCAT LIPT2 LMO2 LPAR6 LRP11 LRRC7 LTBP3 LUM LY6G6C LY6L LY96 MAB21L4 MACROD1 MCAM MDGA1 MDN1 MED12L MED23 MEST METTL22 MFSD1 MGAT5B MIA3 MIB2 MID1 MIS18BP1 MLH3 MME MOV10 MPRIP MPV17 MRPS18C MS4A15 MS4A6A MST1 MTARC2 MTLN MX1 MXRA8 MYL5 MYL7 MYL9 MYO1E MYO7A MYO9B NAGK NAGLU NBPF10 NBPF8 NDN NDUFC2 NDUFC2-KCTD14 NECAB3 NECTIN1 NET1 NKAIN4 NME4 NOTCH3 NPEPL1 NPIPA3 NPIPA7 NPIPA9 NR1H3 NRP1 NTF4 NUDT14 NUDT22 OAS1 OAS2 OAS3 OBSCN OLFML2B OPN3 OXCT1 PCED1A PCF11 PCID2 PCMTD2 PCOLCE PDIA6 PDLIM3 PEDS1 PEG10 PEX3 PEX7 PHETA2 PHF11 PHLDA2 PIGK PIGP PIK3R4 PIWIL4 PLA2G15 PLAC9 PLEKHG4B PLGRKT PLTP PLXND1 PNOC POGLUT2 POLI PPIB PPM1F PPP1R21 PPY PRCP PRIMPOL PRM1 PRPF39 PRRT1B PRSS22 PSD4 PSME4 PSMG3 PTBP2 PTN PTPRE PTPRM PUDP RAB11FIP5 RAB38 RABGAP1L RABGGTB REEP6 RGS16 RGS3 RHBDL1 RHOT2 RIPOR1 RNASE6 RNF111 RNF167 RNF223 RNF31 RPL23A RSPO4 SAA1 SC5D SDC1 SELENOM SEMA6D SERINC3 SERPINE1 SERPINF1 SERPINH1 SF3B6 SFMBT2 SFRP4 SGCE SHISAL2A SIGLEC6 SIGMAR1 SIRPA SLC22A31 SLC25A28 SLC31A2 SLC35A2 SLC37A1 SLC44A5 SLC4A2 SLC50A1 SLC52A1 SLC7A6 SLC9A3 SLCO4A1 SMCO4 SMIM1 SMOX SMPD1 SMPDL3B SON SOX4 SPAG4 SPRR3 SRGN SRSF5 SRSF6 SSR3 STARD5 STIM2 STS STUB1 SUN2 SYNGR1 SYT7 TAF1D TAGLN TARBP1 TBC1D3L TDRP TGFB1I1 TGFBI THNSL2 TIA1 TIMP1 TIMP3 TIMP4 TLE3 TM2D2 TM9SF1 TMC6 TMEM132A TMEM138 TMEM141 TMEM161B TMEM200A TMEM216 TMEM44 TMPRSS13 TNK2 TNNT2 TNNT3 TOR3A TPP1 TRIM29 TRIM41 TRIM52 TRIO TSKU TSNARE1 TTC13 TTC23L TTC32 TUG1 TUSC3 TWIST1 TXNDC11 TYK2 TYROBP UAP1L1 UBR5 UGGT1 ULBP2 UNC93B1 UPK2 URI1 USP18 USP34 VAMP5 VAV3 VPS16 VPS41 VSIR VSTM5 WDR24 WNT10B XAGE3 YPEL2 ZBTB48 ZCCHC8 ZFYVE19 ZNF362 ZNF514 ZNF528 ZNF577 ZNF596 ZNF692 ZNF717 ZNF778 ZNF84 ZNG1F ZRANB2
Column: 12885_2023_11626_MOESM2_ESM.xlsx-additional_file_2-Additional_file_2_Dysregulated_genes_in_Non-gestational_ovarian_choriocarcinoma
Caption: Supplementary Material 2

Genes (43): ARGLU1 ARHGAP11A ARHGAP29 ARHGAP35 C11orf58 C6orf132 CTDSPL2 EMG1 FMC1-LUC7L2 GOLGB1 GRHL2 GSTT1 HMGXB4 HNRNPA1L3 HOMER1 HOOK3 HPS1 KIAA1143 KIF21A MAP4 METRNL NPIPB3 NSD3 NUB1 PHF20L1 PITX1 PPP1R12A RAD50 RASSF7 RESF1 RIF1 RPL36A-HNRNPH2 SERINC5 SFN SKA1 SMC2 SMIM11 ST14 SVIP TULP4 UAP1 WDR46 ZNF292
Column: 12885_2023_11626_MOESM2_ESM.xlsx-additional_file_2-Unnamed_4
Caption: Supplementary Material 2

Paper: PMC10642054
